Gene lists read by software from the paper's tables and supplementary files (Rummagene). Names were converted to human gene symbols, whatever the organism studied; row order is not kept.

Genes (491): RLIG1, PARM1, SYBU, BCL9L, CXCL1, RELB, LACTB, PHLDB1, MKNK2, STK32A, TLCD1, LAMTOR3, CRPPA, CCDC80, ELOVL7, SEMA3A, TLCD3A, EHD1, BATF, CASP10, TNFRSF10B, HS3ST1, CYP1A2, INHBB, FNDC3B, ITSN2, BBC3, LTB, RAB24, AGFG2, LAMB1, ARMCX2, MIMS1, UBD, WNT9A, EGFL6, ZC3H12C, DENND4A, IL4I1, VAV3, LYN, CHST9, RHOU, GPR68, USP12, NOS2, FUT8, KCNMA1, MCM3, IKBKE, TNS4, TCF4, STARD5, IFI30, ODAD3, KLHL5, WNT4, ITGA5, MESP1, ATP6V0C, CFAP97D2, COL8A1, STEAP3, REEP6, RAPGEF5, LRIG1, SPRR2D, CAVIN4, SNPH, GLUL, PIGM, SERPINB7, RTKN, HAS3, HTRA1, CXCL5, FBXL17, ZNF385C, MAP2K6, CLIC5, SCEL, CSF1, AGO2, PTP4A3, LRAT, ADH1C, MAP2, AKR1C2, TMEM130, HYOU1, IL17C, CHTF8, MT2A, PKP1, FSCN1, SERPINB13, ADRB1, MXD1, IGSF9, KRT4, SPTBN2, SERPINB8, KMO, ANKLE2, GBP2, TNFRSF10D, ZNG1E, HIC1, ERN2, STARD4, CLEC2B, TIMP3, ICAM1, ST6GALNAC1, DENND3, PDGFRL, PPM1L, SDF2L1, OSBPL6, ARHGAP31, JAG2, MMP1, TXNRD1, OAF, TNIP2, CSF3, MXRA5, ACKR3, MAB21L4, SLC16A1, NIBAN1, SIK2, RAB37, GALNT18, CCSER2, HCAR1, RAET1E, MUC5AC, UGT8, RHBDF2, SEC24D, CDC42EP5, MAP3K8, MOB3C, GSTA4, CAPNS2, TFCP2L1, TRIM6, ARHGEF17, SGK1, MBNL2, WNT10A, S100A8, KIF23, FMNL2, SLCO4A1, EMP1, CD83, CIITA, FMN1, DTNB, BATF3, ST3GAL1, BCL2A1, SLFN11, CD70, KCNRG, IL32, CCN2, SOSTDC1, EEF2K, RAPGEF3, KCNN4, MAFG, SLC35F3, MEX3A, SH3BP2, SYNGR3, PPP4R4, SH3PXD2A, SLC2A6, KCTD1, PSTPIP2, LMO3, ECE1, PLK3, S100A9, HSD17B2, SOX9, CD274, PYGB, HAPLN3, PPARA, ADAM8, GPD1L, DACH1, NCCRP1, HEG1, IL36G, KRT5, STAT5A, CCL20, SYTL5, DRAM1, GORASP2, STX11, FABP5, DST, KCNK5, PRRT3, TNIP3, BID, PDGFC, PIP5K1B, CXCL3, DEFB4A, PLAT, LYNX1, GPSM1, JADE1, FOXA2, FOXN3, RAB31, CARD19, CLIC4, PTGS2, MVB12B, CRIP1, PCDH7, SCFD2, SOBP, TM4SF1, LYPD1, KRT17, AKR1C1, FYB1, IRF2BP2, OLFML2A, SLC25A37, PBX1, DNAJC22, ST3GAL4, TGM5, LDAF1, IZUMO4, ABTB2, ARID3A, TNFRSF11A, SLC5A8, VTCN1, KYNU, DENND2B, SGPP2, TINCR, IDO1, AHNAK2, CSRP2, ZBTB46, IGFBP5, PGLYRP4, EPS8L3, PXMP4, EPHA4, FAXDC2, CAVIN3, GJB2, SOX15, DPF1, ATF5, SCARA3, GSTM3, NCF1, GRAMD2A, HSPA5, SLC43A3, RAB8B, PLA2G10, ALDH1A3, BICD1, PHLDA2, CTDSPL, SLC16A9, PRR18, NCMAP, CYP3A5, ENC1, RHOV, SLC7A5, POU2F2, MAP2K3, GAD1, CCL2, APOBEC3A, TSPAN12, PTPRJ, PRRX2, NAMPT, AEN, PIK3C2B, PISD, BSPRY, MALL, MAFF, EREG, TRIP10, MVD, IL1RN, PCLO, PHF1, IFNGR1, HIPK2, RNF24, SLC7A11, IL23A, FAS, ZBTB40, MAML3, TNFAIP2, RAP1GAP, NFIA, NINJ1, RHCG, CA8, SLC26A4, PEA15, ANKRD33B, CBR3, PLXNA2, ANKRD36B, CHL1, SERTAD1, RAC2, BPGM, PTAFR, GFPT2, CA12, SERPINB2, NKX3-1, SLC6A14, KRT15, JAK2, DNAJB6, HMGB3, PDE8A, MMP10, ICOSLG, NFKB2, AKAP12, TMEM106A, ETS1, HDGF, VDR, CEACAM19, NDUFAF6, ACSS1, OSGIN1, PDE9A, IRAK3, MT1X, TTC39C, FKBP14, SERPINB4, PTPRZ1, SPINK5, CXCL6, ATP1B1, SLITRK6, CPM, CLIC3, OSMR, NTN4, DPYSL3, ZNF704, SDC4, DHRS13, CXCL8, SPHK1, CYP1B1, CCDC88B, CYP1A1, ZNF608, IFNGR2, CYLD, ABCA13, ADAMTS15, VRK2, SERPINE2, ZNF362, SRC, UCK2, MSN, ODC1, PI3, ZNF678, CRACDL, NALF2, VSNL1, VPS13D, SRGAP1, KLF16, SLC45A3, IMPA2, SPTSSA, SASH1, KRT13, PPP1R15B, NFKB1, CKAP4, CX3CL1, SDE2, VNN1, ITGA1, RIPK2, SLC8B1, BPIFA2, PPP2R5B, TMEM158, PALMD, PRR15L, CRABP2, LACC1, SPRR2A, RNF223, GBP4, BMAL2, CALML3, ERO1A, CBL, CD40, LRRC8D, NWD1, ARG2, ARHGAP26, MED24, RNF183, TPRA1, NUAK2, AQP5, GPR39, DSE, TNFRSF1B, NINL, C1QTNF1, BIRC3, PLEKHA7, RASGRP1, CYP26A1, C21orf91, NFATC1, SDCBP2, TMEM150C, FHDC1, SQOR, MICB, DUOX2, TGFB1, PTGES, LBH, OGFRL1, RGMA, IL20RA, ALOX15B, FILIP1, CRTC1, HSPA6, ETV6, WTAP, NMRAL1, GUCY1A2, SOX6, EDC3, BATF2, SMAD6, FRRS1, KRT6B, HIF1A, EXOC3L4, TLR2, DOC2B, BMP2, MOB3A, CCDC8, GCH1, KIT, SRXN1, NEURL3, TGFB2, DUOXA2, TMEM184B, TNIP1, IL19
Column: Table1.xlsx-Sheet1-gene_id

Genes (492): GPD1L, NUAK2, IGSF9, LMO3, CYLD, BATF3, PTPRJ, RAPGEF3, ELOVL7, VTCN1, NCMAP, POU2F2, ANKRD33B, TMEM150C, SERTAD1, SCFD2, NTN4, IZUMO4, OSBPL6, SCEL, VDR, SPRR2D, GBP2, SYBU, PTPRZ1, FUT8, ODAD3, LTB, SLC16A9, BMP2, BBC3, JAG2, ZNF362, PBX1, SPTBN2, CPM, CLEC2B, BCL9L, SMAD6, TGFB1, PCDH7, TLR2, CARD19, CCDC8, UBD, TSPAN12, ARHGEF17, SEMA3A, VNN1, LRAT, MVB12B, DNAJB6, LAMTOR3, MAFG, BID, GRAMD2A, HMGB3, NIBAN1, SLC26A4, SYTL5, MT1X, CRABP2, SLC35F3, MALL, ENC1, ZNF704, SERPINB2, ITGA5, PRR15L, ZC3H12C, IL1RN, SLCO4A1, KYNU, FILIP1, EHD1, HIC1, RAPGEF5, PPP4R4, SH3PXD2A, AKR1C1, GPR68, FHDC1, MAFF, CXCL6, IFNGR2, WNT9A, JAK2, CXCL5, MXD1, IFI30, BCL2A1, TFCP2L1, GLUL, FNDC3B, SOX9, MAML3, PHF1, AQP5, RAC2, CRIP1, PSTPIP2, PKP1, DTNB, SLC6A14, ATF5, KCTD1, SLC7A11, ADAM8, MAB21L4, KMO, APOBEC3A, TNFAIP2, MVD, MMP10, HTRA1, MUC5AC, SGPP2, SASH1, FMNL2, FAXDC2, SERPINB4, SDC4, ERN2, DENND2B, KCNMA1, EREG, ARMCX2, EDC3, ARHGAP26, PDE8A, TNS4, KCNK5, DUOX2, PPP1R15B, RHOU, WNT4, IRAK3, DACH1, ADAMTS15, SDF2L1, HSD17B2, IL4I1, AHNAK2, MEX3A, ATP1B1, TIMP3, STX11, OAF, CD274, CCSER2, PLAT, SLC7A5, S100A9, NCCRP1, EXOC3L4, GPR39, LBH, SYNGR3, IL36G, PXMP4, PTP4A3, IDO1, MCM3, SNPH, CXCL1, BATF2, SLITRK6, LAMB1, PPARA, VAV3, ADRB1, SLC2A6, EMP1, SERPINB7, NFATC1, PARM1, CCL2, RAB8B, MAP2K3, HYOU1, PTGES, BPIFA2, CIITA, TGFB2, CXCL8, TXNRD1, SQOR, FYB1, TNIP1, CAVIN3, CEACAM19, KRT5, ARID3A, PLXNA2, SDE2, ZNF608, EGFL6, PPM1L, DEFB4A, KRT13, KRT17, RAP1GAP, HDGF, SEC24D, AKAP12, TMEM158, CYP1A1, ARG2, OLFML2A, TM4SF1, KLHL5, SLC16A1, MMP1, CSF1, LYNX1, CX3CL1, ANKLE2, CBL, RNF24, RELB, ITGA1, PGLYRP4, IL20RA, UCK2, DSE, NMRAL1, RNF223, TNFRSF11A, SOD2, ZNG1E, OSGIN1, IL32, CCL20, DOC2B, IL23A, NINL, ALOX15B, CYP26A1, LRIG1, GJB2, LACC1, ACKR3, CYP1B1, ETS1, BPGM, RASGRP1, MSN, PYGB, PLEKHA7, PDGFC, CCDC80, SERPINB13, TRIM6, PRRT3, TGM5, RHBDF2, TLCD1, EEF2K, UGT8, KRT15, ZBTB40, TCF4, DST, PTGS2, ECE1, RAB24, PIP5K1B, SIK2, ICOSLG, LRRC8D, SLC25A37, SPTSSA, DRAM1, OGFRL1, PLK3, ARHGAP31, TRIP10, SRGAP1, TTC39C, SCARA3, ANKRD36B, CBR3, FBXL17, RIPK2, SPINK5, SH3BP2, FABP5, SOX6, MXRA5, CKAP4, DPYSL3, CD83, PRRX2, KRT4, PISD, CAPNS2, SLC8B1, ITSN2, HEG1, C21orf91, MICB, CSRP2, GAD1, MAP3K8, STEAP3, SLC5A8, VRK2, WNT10A, GFPT2, IFNGR1, PCLO, PPP2R5B, PHLDA2, CRTC1, DNAJC22, RGMA, STK32A, NALF2, TMEM106A, TNIP2, HIF1A, CASP10, SOX15, SDCBP2, FKBP14, CA8, SOBP, ALDH1A3, ETV6, TNFRSF10B, CRPPA, CHL1, MT2A, TNFRSF1B, USP12, NFKB2, NAMPT, PRR18, S100A8, PIGM, TNFRSF10D, SERPINE2, GSTA4, PHLDB1, KCNRG, OSMR, FMN1, MOB3C, HCAR1, GCH1, BSPRY, CD70, PDE9A, ST3GAL1, COL8A1, EPS8L3, NEURL3, CCN2, CDC42EP5, RAB37, CXCL3, NCF1, ICAM1, ABCA13, IL17C, GORASP2, INHBB, IL19, BICD1, GALNT18, CLIC5, CD40, KIT, JADE1, SERPINB8, HSPA6, BMAL2, NKX3-1, CA12, ACSS1, CALML3, VPS13D, RNF183, LACTB, NINJ1, GSTM3, SPHK1, CSF3, MOB3A, CTDSPL, ZNF385C, PALMD, ADH1C, SGK1, HAPLN3, WTAP, DPF1, FSCN1, TMEM130, PTAFR, DENND3, CAVIN4, AKR1C2, LYN, EPHA4, AEN, TPRA1, CRACDL, IMPA2, PI3, RTKN, HIPK2, HSPA5, SRC, DENND4A, STAT5A, DHRS13, CHTF8, CYP3A5, IRF2BP2, BATF, ERO1A, KRT6B, AGO2, PIK3C2B, SLC45A3, MIMS1, FOXA2, CLIC3, TMEM184B, MAP2K6, TNIP3, NFIA, REEP6, RHCG, TINCR, STARD4, SRXN1, ODC1, SLC43A3, GPSM1, HAS3, RAB31, ST3GAL4, MED24, NDUFAF6, DUOXA2, C1QTNF1, VSNL1, ABTB2, CFAP97D2, STARD5, ATP6V0C, KIF23, ST6GALNAC1, SOSTDC1, GBP4, MESP1, BIRC3, LDAF1, IKBKE, CYP1A2, RAET1E, MBNL2, GUCY1A2, ZNF678, TLCD3A, SLFN11, NFKB1, PEA15, FOXN3, MAP2, HS3ST1, FRRS1, NOS2, LYPD1, PDGFRL, KLF16, RLIG1, PLA2G10, KCNN4, AGFG2, SPRR2A, CCDC88B, IGFBP5, RHOV, NWD1, FAS, CLIC4, CHST9, ZBTB46, MKNK2
Column: Table1.xlsx-Sheet1-gene_name

Paper: PMC11649544
